Paper: PMC11708371
Gene lists read by software from the paper's tables and supplementary files (Rummagene). Names were converted to human gene symbols, whatever the organism studied; row order is not kept.

Column: mmc1.docx-2-WT_WD_vs_WT_NC
Genes (24): SCP2, FABP5, ALDH2, PDHB, ACSF2, ACADVL, DBI, ABCD3, FBP2, CPT2, UCP3, EHHADH, ACADL, BDH1, ECH1, PDK4, MDH1, EPHX2, ACAD11, ACOT2, CAT, ACOX1, ACOT1, ME1

Column: mmc1.docx-2-HET_WD_vs_HET_NC
Genes (31): PCCA, EPHX2, FABP3, DBI, ABCD1, ACOT2, UCP3, PDPR, FBP2, THNSL1, ACADVL, CAT, ACAD11, PYGM, APOA4, PHYH, ACOX1, IVD, PLIN2, ACOT1, EHHADH, ABCD3, SCP2, PYGB, HSDL2, HSD17B4, OGDH, FABP4, PDK4, ALDOB, RBP1

Column: mmc1.docx-2-HET_WD_vs_WT_WD
Genes (9): ACOX1, ACOT2, CPT1B, PLIN5, CRAT, ACADVL, ACADM, EHHADH, CPT2
